Paper: PMC13571741
Source: Rummagene, which extracts columns of genes from supplementary tables. Genes are given as human symbols even where the study used another organism, and not in the table's order.

Column: mmc6.xlsx-NMFr_DEG-List_of_Selected_genes_for_each_NMF_subgroups_for_relapse_SCLC_samples
Genes (178): HOXB6, KIF19, KCNB2, ATP2A3, FRMPD2, POTEJ, EPOR, ABCC8, TTC6, ABLIM2, TLE6, MFSD6, SRRM4, PCDHB12, FGF14, NPIPB7, PLEKHH2, HOXB3, SPMIP6, TMEM178B, CDON, SYT10, CCDC30, ANK2, PCDHB10, DRICH1, CFAP61, PCDHAC2, DPY19L2, RGL3, HOXB5, NOL4, RANBP17, PAX9, GCK, TFCP2L1, APC2, DSCAML1, SMPD3, KRTAP12-2, SPAG17, ASCL1, NBEA, CFAP43, PPIL6, ASXL3, CIMIP2C, ADCY2, FANK1, SLIT1, FAM86B1, SYN3, CBLN2, PNMA6A, DTNA, GRIN1, CCDC110, RNF148, ADAM28, RSPH1, ST6GAL2, LYPD5, MEOX2, CDHR1, TTC23L, COTL1, ANO9, SLC4A11, LFNG, KIAA0319, FOXA1, SORCS2, RALYL, PCSK1N, SCIN, LRRC37A3, SPATA6L, DNAH7, DOK6, MACROD2, SYTL1, JHY, KSR2, SYT4, NHS, ENTPD2, ADGRV1, CEL, GIPR, DDC, HOXB8, KCNH7, MAPK15, HOXB4, PTPRN2, TOP6BL, SPATA17, NPIPB6, WNK2, COL21A1, TUBB8B, CACNA1A, NWD1, NAV2, NKX2-1, TACC2, NXF2B, ZBTB7C, ASIC3, C1QL3, TCP11X2, CATSPERG, DRC1, SLC6A17, UNC13A, RGS9, ZDHHC11, ZSCAN31, AK9, ATP8A2, CNKSR3, CSMD2, CFAP144, RIBC2, SPIRE2, SLITRK6, ARMC2, ARFGEF3, CFAP54, NELL1, PITX1, HOXB2, CELF3, GRIK3, SOX1, TOX2, DNAI1, ATP6V1B1, ZMAT1, DEUP1, FUT3, BAIAP3, CAMK2B, TEKT2, TFF3, POTEI, CCDC183, NPIPB9, ZDHHC11B, ADAMTS18, FSCN2, PRUNE2, CAMK1D, RGS7, ICA1L, WDR17, CRACDL, TSPEAR, TBC1D3B, SMYD3, XYLT1, RIMS2, TMEM132B, SNTG2, PLLP, ARMC3, DNAH6, SPTB, RIMBP2, MS4A8, NRCAM, STAC, PCDHB4, CACNA1D, HYDIN, SPEG, AP3B2, NEXMIF

Column: mmc6.xlsx-NMFr_DEG-Unnamed_1
Genes (56): HSPA1A, ORC6, PDGFD, PDZRN3, TRHDE, PAX6, MKRN3, IL12RB2, RCOR2, RPS19, ZNF814, CRACD, REC8, H2AC8, COL4A6, AK5, PLD5, SALL4, H1-3, PPAT, LDHB, KRT15, DMC1, CTPS1, SCHIP1, PTPRZ1, DCC, HMGA1, GPM6B, EYS, EYA1, CDCA7L, CDIN1, FOXO3B, CDCA7, H2BC13, DCX, H3C6, PDCD2L, ERBB4, FBL, PCDH9, PINLYP, ADGRL3, NME1, SLC6A15, NEUROD1, RPL4, AKT3, NME1-NME2, CCNB1IP1, ST6GALNAC5, PAK3, COL4A5, SNCA, SYCP2L

Column: mmc6.xlsx-NMFr_DEG-Unnamed_2
Genes (341): MLXIPL, APOC2, MOCOS, CAPN5, GAMT, A1BG, AKR1C2, HSD17B6, FAM47E-STBD1, CRHBP, C3, ITIH1, GOLGA6B, SPINK1, ABCA8, NPC1L1, ACOT1, SLC7A2, CYP2J2, SPTLC3, PHYHD1, FAH, SERPINF1, GGT1, ABCB1, NADK2, ALDH2, MT1M, HPGD, HAND2, CCDC68, SLC47A1, SLC27A5, HABP2, C7, IGFBP2, CYP2E1, OXER1, IL32, EPHX1, PROS1, IQGAP2, DHRS3, SORD, ONECUT1, STARD10, SAA2, ACOX2, ABHD14A-ACY1, CXCL2, ACSM3, HGF, ALDOB, CLU, SLC6A1, TSPAN8, LPA, SELENBP1, PIPOX, ITIH4, ORM2, DPP4, RARRES2, CFH, MGST1, GOLT1A, SLC67A1, ECHDC3, SERPINA3, DHCR24, HGFAC, CFHR3, GPX3, AQP9, ARSL, OGDHL, CYP4F3, EHHADH, TF, GRB14, SGK2, PLG, TMEM176B, PLGLB1, SLC38A3, PAH, ABAT, FGG, SARDH, SLC1A1, ABCC6, PLGLB2, CES1, PECR, SORL1, DGAT2, HPN, AKR1C1, C2, ABLIM3, MAOA, CTH, XDH, PDZK1, HLF, RGN, C4A, F10, ALDH5A1, CYP3A5, NDRG2, RNF128, C1S, AKR1B10, MT2A, FXYD1, EVA1A, HP, APOM, SEC16B, CETP, NNMT, EPHA1, KDM8, TNFSF10, SAA1, RDH5, SERPINA1, PPARA, ALDH1L1, ADHFE1, NIPAL1, GPD1, PCK1, IL1RAP, ENTPD5, DHODH, ADGRG6, LGALS4, ADH1C, AR, MTTP, MT1A, PRG4, ASS1, FUOM, TFPI, SLC16A2, CYP2C8, HPD, SHMT1, ABCB4, GHR, ACAT1, FGB, SERPING1, KMO, TDO2, APOA2, ANPEP, SELENOP, PLIN4, MMP7, APOE, GNMT, ST6GAL1, DMGDH, AGT, FGA, PCYT2, HSD11B1, PHYH, C4B, TMEM176A, AZGP1, PNPLA3, CYP4V2, AIG1, CIDEB, CFI, FGGY, PLA2G2A, ALDH8A1, ACSM5, RBP5, BHMT2, SLC25A20, DEFB1, TLCD4, CYP3A4, ESR1, COLEC11, C6, ERRFI1, PDZK1IP1, C1R, CHPT1, HPX, GPLD1, C4BPA, SMIM24, ADH1B, CLDN1, SEC14L2, GLDC, PON1, CA2, C5, PROC, F12, CPS1, FXYD2, FBP1, CYP2D6, ETNK2, REEP6, ALDH6A1, MT1G, ORM1, GOT1, HAL, DCXR, ECI2, KLKB1, MAOB, TFR2, FOLH1, CEACAM1, FGFR2, APOC3, NLGN4Y, MT1E, GLYATL1, AKR1C3, HOMER2, GOLGA6A, HRG, ABCC3, ABCC2, FMO5, HMGCL, CRYZ, PCSK6, BCO2, MAT1A, F5, PLCXD2, SLC1A2, CYB5A, CFB, ACACB, HAAO, GATM, WDR72, MT1X, KHK, MFAP3L, LIPC, IGFBP3, FMO3, CRYL1, HNMT, DNASE1L3, ECHDC2, CYP27A1, TMEM220, MASP1, H6PD, CDO1, ASGR1, ACAA1, CYP39A1, PON3, APOC1, MGST2, CD302, EPHX2, RNASE4, BCHE, NT5E, MYOM1, LEPR, GJB1, DEPDC7, DMD, SUGCT, HAMP, SUCLG2, VIL1, PCTP, ALB, SLC43A1, VTN, PNPO, HGD, CP, PRLR, TMT1A, ACADSB, CYP2C9, HSD17B13, C2orf72, CCL14, PCBD1, AADAC, GSTA1, TTR, LIPG, IVD, FTCD, CFP, PTGR1, MSMO1, LCAT, MT1F, ALDH4A1, ADAMTSL3, IL6R, ASL, ACSS3, SLC22A1, MT1H, PTH1R, SLPI, AOX1, ALDH1A1, ABCA6, TMPRSS6, KYNU, CFHR1, GPT, ST20-MTHFS, SLC27A2, QDPR, RBP4, ITIH3, ANG, ENPP1, PC, ETFB, CHI3L1

Column: mmc6.xlsx-NMFr_DEG-Unnamed_3
Genes (214): KRT6A, SELPLG, CYP1B1, ARHGAP30, SRGN, SLC22A15, TMPRSS4, GYPC, ZBP1, ITGA5, EFEMP1, ANGPTL2, HMOX1, FCGR2A, COL3A1, FCGR1A, LRRK1, EMP3, RGL1, ANXA1, PTPN14, TSPAN18, MMP2, IL2RA, NCKAP1L, PCSK5, LCP1, ENPP2, NKD1, COL16A1, ADAM12, FERMT3, COL1A2, CTHRC1, CD53, SLC7A8, GPX8, HAPLN3, GBP5, PLTP, SLIT3, VDR, LGALS1, STAB1, COL6A3, LILRB3, TLR2, S100A8, F13A1, PTPRE, LHFPL2, COL1A1, EPHB2, NCF4, ITGA11, EFEMP2, PDGFRB, ARHGAP31, SPP1, CD44, BMP4, PSTPIP1, PLEK, LOX, COL15A1, IL10RA, PTPN7, FGFR1, AEBP1, CD3G, PLAGL1, PCOLCE, PRRX1, WAS, THBS1, GZMA, ARHGAP18, SLAMF7, HSPG2, SEMA3A, DOCK2, DKK3, CD8B, CD163L1, SPRY2, GLI3, SAMSN1, EHD2, CD248, MMP14, CCL2, CXCL9, COL4A1, GPR183, FBN1, CST2, LAIR1, ANTXR1, ARHGDIB, EGR2, COXFA4L3, SEMA4A, NID2, MRC2, TRPV2, DRAM1, FOSL2, GASK1B, GFPT2, VCAN, MXRA5, ME1, CD209, FPR1, CCN1, DOCK10, EMP1, TAP1, S100A11, PMP22, CDH11, CAV1, ADGRF5, COL8A1, NLRC5, FAP, LILRB4, PREX1, IL1B, SAMD9L, SLFN5, S100A4, MOXD1, DOCK8, BTN3A2, SLC11A1, PLCD3, ADAMDEC1, POSTN, LPXN, ZNF185, COL5A2, CMKLR1, HSPB8, SPI1, MYL9, DDR2, VIM, PRDM1, TNFSF13B, IDO1, SPARC, TRPM3, CD36, BCL2A1, GAS7, COL6A1, S100A9, MCTP1, CCDC80, SLAMF8, SFRP4, RNASE1, CCL18, GZMB, CCL5, SELL, CTLA4, MYOF, CD38, COL6A2, CALHM6, OLFML2B, THBS2, ABI3BP, LSP1, COL12A1, SEMA3F, MMP9, HEG1, DAB2, COL5A1, ITGAM, FBLN1, CAVIN1, RUNX1, GBP1, MFAP5, SFRP2, CD109, IFI16, THY1, TNC, RAB31, EPSTI1, MAP3K8, ADGRL4, PLAU, LAPTM5, FYB1, FBLN2, PTPN22, CCL4, CLIC5, CCL3L3, FMNL1, PROCR, GPNMB, ALDH1A3, CD84, GBP4, CCL3, MGP, CEMIP

Column: mmc6.xlsx-Top-30-Top_30_genes_displayed_in_heatmap_Figure_3_in_paper
Genes (30): PNMA6A, SYT10, NWD1, CEL, CNKSR3, ATP8A2, BAIAP3, TSPEAR, NELL1, SMPD3, TFF3, CACNA1A, NXF2B, RGL3, RIMBP2, SCIN, ASCL1, SYT4, POTEI, NKX2-1, RALYL, NOL4, POTEJ, SLITRK6, FRMPD2, MS4A8, TCP11X2, DDC, KRTAP12-2, CBLN2

Column: mmc6.xlsx-Top-30-Unnamed_1
Genes (30): DCX, ADGRL3, DCC, ST6GALNAC5, RCOR2, CRACD, SYCP2L, EYA1, TRHDE, HMGA1, KRT15, PAK3, SNCA, REC8, H1-3, LDHB, PTPRZ1, SCHIP1, GPM6B, MKRN3, NEUROD1, PAX6, IL12RB2, H3C6, SLC6A15, ERBB4, EYS, AK5, H2BC13, COL4A5

Column: mmc6.xlsx-Top-30-Unnamed_2
Genes (30): ADH1C, GSTA1, CES1, CYP3A4, HRG, ALDOB, ALB, CYP2E1, ITIH1, SAA1, HAMP, PLG, APOC3, FGA, HPD, HP, ORM2, ADH1B, HPX, APOA2, RBP4, TF, FGB, APOC2, TTR, CYP2C9, SERPINA3, ORM1, FGG, SERPINA1

Column: mmc6.xlsx-Top-30-Unnamed_3
Genes (29): COL15A1, PRRX1, KRT6A, GBP1, MXRA5, HMOX1, SFRP2, CXCL9, CCL3, PLTP, CCDC80, SRGN, MFAP5, LILRB3, HAPLN3, IL2RA, CCL4, POSTN, FCGR1A, CCL2, COL1A1, MMP2, FBLN2, F13A1, CD3G, GBP5, MMP9, LCP1, MAP3K8

Column: mmc7.xlsx-NMFu_DEG-List_of_Selected_genes_for_each_NMF_subgroups_for_Untreated_SCLC_samples
Genes (54): CALCA, SERGEF, TNNT1, SCGN, ALCAM, SEC11C, GPX2, MYCL, GRP, SMYD3, ASCL1, FAM3B, LCN15, CALML3, SYT4, NPTX1, NR0B2, NTHL1, UCN3, MS4A8, SCIN, SLC35D3, SCG2, KLK12, VGF, CEACAM5, CALY, PKIB, NPPA, NR0B1, RET, TNNI3, PTPRH, DDC, CFHR3, PHGR1, TPH1, DNAJC12, SCN2A, KCNK9, SMIM22, DAPL1, SCN3A, GJB1, CIMIP2C, SPX, POF1B, ID2, FOXJ1, C2CD4B, TFF3, FOXA2, CEL, IGFBP2

Column: mmc7.xlsx-NMFu_DEG-Unnamed_1
Genes (136): NUDT11, CECR2, BRSK2, CHD7, POU3F2, PRPH, SEZ6L, GDAP1L1, TMEM151B, BEGAIN, ATP8A2, ELAVL2, SPOCK1, SHD, GABRB3, KIF5A, PIANP, EPHB2, KCNN1, HPCA, GNG3, ATOH7, NPTX2, ISL1, CNTFR, IQCN, MRAP2, IGSF21, CBLN1, SST, ATP2B3, ATP6V1G2, STMN2, KIF26A, LHFPL4, SEMA6A, INKA2, TBC1D24, KCNK17, PLXNA3, ZIC2, NRXN3, ST6GAL2, SEPTIN3, ISLR2, MSI1, KALRN, RELN, CITED1, NDRG4, NACAD, PRRT2, PNMA8A, NEUROD1, SHF, PRDM8, CCDC136, SLC22A17, KLHDC8A, NHLH2, EMILIN3, GRIK2, ATCAY, EBF3, FNDC5, PPP1R17, GRIK3, ILDR2, WHRN, ZIC5, NHLH1, RNF112, CHRNA3, RTN1, NLGN4X, PLEKHH1, RIMS3, PKD1, ARK2C, LRFN5, NRXN2, SP8, ENC1, SSTR2, FLRT1, NMNAT2, NWD1, ATRNL1, STMN4, PCDH8, RUFY2, DISP3, CALB2, DCX, TMEM240, PALM, EFNB3, NTNG2, PRRG3, MTCL1, MAP6, SETBP1, TTC9B, FAM131B, B3GAT1, CLIP3, DPYSL4, APC2, TCEAL5, ELAVL3, TTBK1, TLCD3B, UNC5A, SOX11, TUBB3, RTL5, GLB1L3, MAP1B, GNG8, PNMA2, CERKL, DCC, ELAVL4, GALNT16, CORO2B, HUNK, MICAL1, PAK3, CELF5, TMEFF1, NFIB, NSG1, RIMS4, BAHCC1, TCEAL2, PTPRS

Column: mmc7.xlsx-NMFu_DEG-Unnamed_2
Genes (85): NOTCH2NLC, HOXC4, LGALS7B, MT1H, TEAD2, TFAP2C, SYCP2, BARX2, MYB, YBX3, BCL2L12, MUC20, C6orf132, ARHGEF35, DSC2, PRAME, SH2B2, SMOX, CA9, ADA, EHF, RALGPS2, ASB13, ACSM3, CBS, TBX1, TFAP2B, MYC, SLC4A11, TESMIN, PADI2, FAM117A, IGF2BP2, COL2A1, MDFI, GAL, TGIF2, AK4, ITGB4, BCL11A, KRT17, TNFRSF21, HOXC9, DMRT2, PTGFRN, C6orf141, HOXC6, NME4, EFHD1, COL11A1, NECTIN4, QPRT, AZGP1, POU2AF3, LAD1, AQP5, SMO, HOMER3, CHST9, FOXC1, ANXA1, KRT5, IRAG2, RBM38, RASD2, PRR15, CAPN13, CLDN23, KAZN, TRIM29, HSPA6, S100P, KCTD1, ASCL2, EFNA4, GLYATL2, EPHB3, SLC6A15, GRTP1, NREP, GALNT14, SOX9, DSG2, AVIL, MT1G

Column: mmc7.xlsx-NMFu_DEG-Unnamed_3
Genes (385): FGL2, ACP5, CTSE, LRRK2, CD82, NEDD9, HMOX1, SPON1, IGSF6, JCHAIN, LAMA2, PDLIM2, LAMP3, FAS, NAPSA, GPR183, EPB41L2, EDNRB, DCN, HLA-DPA1, TLR4, CLEC3B, GIMAP8, KIAA0040, NCF4, P3H2, ALDH2, CAV1, TREM1, CPQ, CA2, SLC2A3, CTSH, ARHGEF6, HLA-DQA2, MGP, ARHGDIB, SYNPO, EDNRA, RAMP3, GIMAP5, MYL9, COL6A2, STEAP4, DAB2, CD14, MYH11, CD53, AQP4, INMT, EGFL6, KCNJ15, ZCCHC24, RGCC, CCN5, SFTPA1, NDNF, PDE4B, GPNMB, LYZ, CES1, GRAP, CD52, CD33, FPR3, TMEM273, ALDH3B1, GIMAP7, JAML, SCIMP, GLIPR1, KCNJ8, AQP3, TPSAB1, ABI3BP, HLA-DMA, LIMS2, SCGB1A1, ITPR1, ADH1B, STOM, CD86, NCF1, CTSS, GGTA1, TMBIM1, RRAS, ARHGAP15, HLA-DRB1, C1orf162, MNDA, TGM2, NCKAP1L, MMP2, FOLR2, C7, VIM, BTK, PROS1, EFEMP1, CCR1, LAIR1, HCST, TMEM119, CLIC3, MSRB3, DES, TBX4, GASK1B, TIMP3, FCGR3A, CA4, ADA2, CHIT1, RRAD, C1QC, SFTPD, GMFG, IL10RA, TNFRSF1B, CSRNP1, CFH, MALL, SFTPC, RGS1, CCL14, LTBP2, SELPLG, IL7R, CXCL12, CD74, OLR1, HLA-DMB, CLEC10A, CD69, LAPTM5, CD36, SOCS3, SCTR, PLEK, CCL18, JUNB, HMCN1, CASP1, SFTPA2, PARVG, DRAM1, PAPSS2, CXCL16, LUM, SASH3, GADD45B, AQP1, SRGN, VWF, RCSD1, TCN2, ANPEP, C1orf116, GPX3, EVI2A, C2, GJA1, ENG, CPM, SCGB3A2, COL6A1, HLA-DQA1, CYGB, MSLN, KLF2, SAMSN1, GYPC, CXCL17, AXL, SFTA2, SPI1, DUSP1, PMP22, TBX2, DPYD, BCL2A1, CFI, A2M, TCF21, EHD2, TFPI, CYTIP, MEF2C, IL33, CCRL2, CAVIN2, CAV2, CD37, HP, ATOH8, ADAMTSL4, FOS, C3, CDH5, HLA-DRB5, TNS1, ALOX5AP, SUSD2, CSF1, ITGA4, SELENOP, CSF2RB, NTN4, CD93, MARCO, CYP4B1, DPT, MS4A7, ADGRF5, HSPB6, MRC1, TGFBI, CLEC12A, IRF8, ABI3, AIF1, SLC11A1, MS4A6A, COLEC12, RNASE1, NCF2, EGR1, FCER1G, DLC1, AMY1C, ADAMTS1, CHI3L2, ARHGAP18, ADGRE5, FOSB, ZFP36, FCGR2A, C1S, HPGD, CCN1, CLIC2, OLFML3, IL1R1, AGR3, C1QA, FMO2, PTPRC, ITGB2, TNNC1, SLC22A31, VSIG4, C4BPA, SLC40A1, CD300LF, ZEB2, ITGAL, C11orf96, C1QB, LSP1, PRF1, HLA-DPB1, CFD, GIMAP6, TRPV2, CLEC7A, TYROBP, HBA2, CD302, MPEG1, C16orf89, CXCL2, CCL21, CYBB, SLC7A7, SLC39A8, HLA-DQB1, UPK3B, PLAC9, PLN, TCIM, CAPN8, SOD3, CD4, BIN2, FBLN5, SERPINA1, DPP4, FAM107A, PARM1, LST1, STING1, MS4A4A, AGER, HLA-DQB2, TXNIP, RNASE6, LCP1, CALCRL, PIGR, SPARCL1, RASGRP2, LIPA, S100A4, THBD, SLCO2B1, CD163, FOLR1, PDGFRB, GPRC5A, APOL3, PTGER4, LY86, HOPX, TPSB2, PECAM1, FCN3, NBL1, FGR, TAGAP, APOD, HBB, ICAM1, MSR1, GPSM3, GIMAP2, SIRPB1, HK3, SFTPB, OSCAR, HLA-DRA, DMBT1, BTNL9, OLFML1, FBP1, SELENBP1, PTGDS, FLRT3, ENPP2, CCDC69, EPAS1, TGFBR2, VSIR, MFAP4, GIMAP4, PGC, HBA1, CLDN18, CTSO, SLC31A2, F13A1, CSF3R, TSC22D3, PLA2G1B, AOC3, FPR1, PEBP4, CD68, ITGA1, DOK2, SLC34A2, TREM2, CDH11, EVI2B, IL16, SCGB3A1, LCP2, PLA1A, S1PR4, C5AR1, HLA-DOA, CEACAM6, FABP4, EGR2, FXYD1, COL8A1, IL6, CSF1R, MMP19, CLEC14A, CYBRD1, CAVIN1, ITM2A, HCLS1, SLA

Column: mmc7.xlsx-Top-30-Top_30_genes_displayed_in_heatmap_Figure_3_in_paper
Genes (30): GRP, FOXA2, SYT4, NR0B2, GJB1, NPPA, CALCA, NPTX1, KLK12, SCIN, KCNK9, RET, MS4A8, SLC35D3, SEC11C, FAM3B, GPX2, TPH1, SCG2, VGF, ASCL1, DDC, PKIB, SCN3A, DNAJC12, TFF3, SCGN, LCN15, CEACAM5, SCN2A

Column: mmc7.xlsx-Top-30-Unnamed_1
Genes (29): RTN1, DCX, KCNK17, DPYSL4, GNG8, GNG3, CBLN1, TLCD3B, KIF5A, NEUROD1, ZIC5, APC2, ELAVL4, ISL1, GDAP1L1, CALB2, ELAVL3, SEZ6L, SST, NPTX2, ATCAY, SHD, MRAP2, STMN2, ZIC2, UNC5A, NHLH1, PPP1R17, TCEAL2

Column: mmc7.xlsx-Top-30-Unnamed_2
Genes (30): MYC, ASCL2, HOMER3, COL2A1, AQP5, NREP, HOXC6, NECTIN4, DMRT2, GALNT14, ANXA1, C6orf141, MDFI, TGIF2, KRT5, POU2AF3, FOXC1, MT1G, SYCP2, MYB, HOXC4, HOXC9, YBX3, AZGP1, TFAP2C, CA9, SOX9, BARX2, IRAG2, EFNA4

Column: mmc7.xlsx-Top-30-Unnamed_3
Genes (30): SFTPB, ADH1B, HLA-DRB1, LYZ, SFTPA1, CD52, VSIG4, NAPSA, SCGB3A1, SFTA2, CAV1, SLC34A2, CD68, C4BPA, ALOX5AP, MARCO, CTSH, PGC, C7, SCGB3A2, CTSS, SERPINA1, SFTPA2, SFTPD, HLA-DRB5, PTGDS, SFTPC, DCN, HLA-DQA1, CYP4B1

Column: mmc10.xlsx-Drug_information-List_of_Antibody_Drug_Conjugates_ADCs_Genes_Payloads_Drugs_and_Clinical_Status; mmc10.xlsx-Unique_Cell_Surface_Target-List_of_Unique_Antibody_Drug_Conjugates_ADCs_genes
Genes (45): CD38, DLL3, CD274, DLK1, ERBB3, F3, SLC34A2, CDH17, ERBB2, GPNMB, FAP, CD44, MET, MSLN, TM4SF1, CDH6, GUCY2C, SEZ6, VTCN1, ANTXR1, FN1, CD46, NCAM1, LY75, ICAM1, TACSTD2, NECTIN4, CD276, CEACAM5, ITGB6, CEACAM6, AXL, MUC1, GPC3, SDC1, EGFR, CA9, FOLH1, SEMA7A, CLDN6, CLDN18, ROR1, FOLR1, ROR2, GPC1

Column: mmc13.xlsx-Sheet1-Detailed_list_of_gene_signatures_used_in_this_study
Genes (24): TMSB15A, RTN1, CRMP1, KIF1A, MYT1, RUNDC3A, ASCL1, BEX1, SYP, TAGLN3, CELF3, KIF5C, CHGA, TLCD3B, SYT11, BSN, TFF3, CHGB, SYN1, SCG3, SEZ6, SYT4, INSM1, SH3GL2

Column: mmc13.xlsx-Sheet1-Unnamed_1
Genes (141): COMP, HEPH, TNFSF4, PLPPR4, SCUBE2, ECM2, ADAM12, SPON1, PDE2A, ZEB2, SAMSN1, FRZB, EDIL3, ITIH3, NME8, LY86, MXRA5, PTGIS, LRRC32, CH25H, CD86, NOX4, WNT2, CXCL12, CLEC7A, CDH5, FPR1, ZNF423, GIMAP5, FAP, PAPPA, AOC3, ITGAM, SGCD, TFEC, ENPP2, SP140, ITM2A, RASGRP3, IL1B, ADAMTS5, COL10A1, TCF21, CXCL9, COL15A1, C1QB, TLR2, RAMP3, TNN, MS4A6A, FASLG, TRAT1, TLR7, RARRES2, ITGBL1, RUNX1T1, COX7A1, SULF1, ACTG2, COL1A2, VCAM1, PDGFRB, ATP8B4, CD200, BTK, FBLN2, CCN4, PIK3R5, PTGER3, ZFPM2, MAF, GREM1, CSF1R, TENM4, COL3A1, SIGLEC1, F13A1, C1QA, EGFL6, PRKG1, RSAD2, KDR, EDNRA, HDC, IL18R1, SH2D1A, CD14, APBB1IP, ENPEP, FOXF1, ASPN, LUM, ITIH5, COL8A2, LMOD1, COL14A1, ADGRA2, THBS2, MS4A4A, MMP3, DCN, CD163, SFRP4, DIO2, PLXDC1, CILP, ISLR, IGSF6, ARHGAP28, DDR2, AIF1, ERG, CD93, C3AR1, PCDH12, OLFML1, CD33, CCR1, VSIG4, IGF1, FCGR2A, HGF, KCNJ8, MFAP5, CD248, RGS4, SERPING1, SPON2, BGN, OLFML2B, LDB2, MSR1, CXCL14, LRRC15, EMCN, FCGR2B, COL6A3, FMO1, PLXNC1, ABCA6, COL5A3

Column: mmc13.xlsx-Sheet1-Unnamed_2
Genes (141): AOAH, NCF4, SH2B3, IL2RG, SELPLG, LCP2, LSP1, LY96, LCK, MICAL1, PVRIG, ALOX5AP, WIPF1, GIMAP6, VNN2, NCKAP1L, CTSS, GZMH, MAFB, CD48, ARHGEF6, CD247, ITGA4, LAPTM5, CD53, FYB1, LTB, CD27, PTPRE, CD3D, CCR7, PTPRCAP, CASP1, IL18RAP, ITGAL, FCER1G, FLI1, CLEC4A, IL32, FGR, MSN, BCL2A1, HLA-E, GZMB, LPXN, GNLY, CD2, PSTPIP1, BIN2, HLA-DMA, CD69, MFSD1, NKG7, KLRB1, IL7R, RAB27A, CORO1A, PLEK, ARHGDIB, RABGAP1L, PTPRC, FGL2, TAP1, LILRB2, CLEC2B, GLRX, ADAM8, IRF8, HLA-F, VAV1, IKZF1, TRAF3IP3, HLA-DRA, CD300A, RAC2, GBP1, GMFG, NFKBIA, GBP2, IFI30, ITK, GMIP, HLA-DPA1, CCL5, SAMHD1, CD37, TPP1, HCLS1, IL4R, CYBB, S100A8, CD302, CSTA, LYZ, RNASE6, RGS1, DOCK2, PTGER4, TPST2, TGFB1, TNFAIP3, ADCY7, IL10RA, ITGB2, HLA-G, RHOH, MYO1F, TYROBP, SELL, CD52, PRF1, RASSF2, EVI2B, NCF2, LILRB1, TNFRSF1B, KLRK1, HLA-B, GZMK, SLA, CD74, RHOG, LST1, GIMAP4, P2RY14, HLA-DPB1, LAIR1, IL2RB, LGALS9, ZAP70, MNDA, PTGER2, CCDC69, S100A9, GPR65, SRGN, TCIRG1, HCK, ARHGAP15, CST7, EMP3

Column: mmc13.xlsx-Sheet1-Unnamed_3
Genes (8): RPS4Y1, ZFY, KDM5D, USP9Y, TMSB4Y, EIF1AY, DDX3Y, UTY

Column: mmc13.xlsx-Sheet1-Unnamed_4
Genes (18): CANX, CALR, PDIA3, PSMB10, TAP2, PSMB7, ERAP1, PSMB8, TAP1, TAPBP, PSMB9, HLA-B, ERAP2, HLA-A, B2M, HLA-C, PSMB6, PSMB5

Column: mmc13.xlsx-Sheet1-Unnamed_5
Genes (22): ESRP2, ADAP1, MARVELD3, OVOL1, EHF, GRHL1, RAB25, PRSS8, S100A14, ESRP1, IRF6, CLDN4, ATP2C2, EPN3, MARVELD2, GRHL2, TJP3, LLGL2, ST14, CLDN7, MYO5B, CLDN3

Column: mmc13.xlsx-Sheet1-Unnamed_6
Genes (16): AURKB, KPNA2, SRSF1, LIG3, POLA1, ORC6, PRPS1, RRM1, RMI1, TNPO2, MTF2, CCNA2, GADD45G, RFC5, GINS1, SUV39H1

Column: mmc13.xlsx-Sheet1-Unnamed_7
Genes (14): NUF2, CENPK, NDC80, CENPM, SPC25, CENPL, CENPN, ZWINT, OIP5, CENPU, CENPW, HJURP, CENPA, SPC24
